Gene lists read by software from the paper's tables and supplementary files (Rummagene). Names were converted to human gene symbols, whatever the organism studied; row order is not kept.

Genes (2251): AAAS, AAMP, AASDHPPT, ABCA1, ABCB11, ABCC4, ABCD3, ABHD14A, ABHD14B, ABL1, ABL2, ABLIM1, ABLIM2, ABTB1, ACAD8, ACADS, ACADSB, ACBD3, ACER2, ACER3, ACOT13, ACOT8, ACOX1, ACP6, ACRBP, ACSL1, ACY1, ADA, ADAM10, ADAM12, ADAM15, ADAMTS1, ADAMTS5, ADAMTSL3, ADAMTSL5, ADCK1, ADCY1, ADCY10, ADCY3, ADCY4, ADCY9, ADD3, ADGRA2, ADGRL3, ADK, ADORA2B, ADRA1B, ADRA1D, ADSS2, AEBP1, AFM, AFMID, AGAP1, AGFG1, AGFG2, AGPAT2, AGPAT3, AHRR, AIM2, AKNA, AKT3, ALDH1L2, ALDH3A2, ALDH3B1, ALDH5A1, ALG1, ALG11, ALKBH1, ALOX12B, ALOX5AP, ALPL, ALX3, AMBP, AMN, AMPD1, AMPD2, AMPH, ANGPT1, ANGPT2, ANGPT4, ANGPTL1, ANGPTL4, ANK2, ANK3, ANKK1, ANKMY1, ANKRA2, ANKRD2, ANKRD22, ANKRD44, ANKRD49, ANKS1A, ANKS1B, ANKS3, ANP32B, ANPEP, ANTXR1, ANXA1, ANXA2, ANXA3, AP3M1, AP3S2, APBA1, APBA3, APCS, APEX1, APOBEC3B, APOBEC3C, APOBEC3D, APOBEC3F, APOBEC3G, APOBEC3H, APOBEC4, APOBR, APOC1, APOC2, APOC4, APOE, APRT, AQP12A, AQP4, ARCN1, ARF3, ARG1, ARHGAP15, ARHGAP17, ARHGAP20, ARHGAP21, ARHGAP26, ARHGAP29, ARHGAP35, ARHGAP42, ARHGAP5, ARHGAP8, ARHGAP9, ARHGEF10, ARHGEF15, ARHGEF28, ARHGEF3, ARHGEF4, ARHGEF7, ARID1A, ARID1B, ARID3B, ARL15, ARL4A, ARPC2, ARPC4, ARPC5, ARPC5L, ART1, ART3, ART5, ASAP1, ASAP2, ASB2, ASB3, ASIC1, ASIC2, ATG16L1, ATG7, ATP10B, ATP10D, ATP1A3, ATP1B2, ATP1B3, ATP2B2, ATP4B, ATP5F1B, ATP5F1D, ATP5F1E, ATP5MK, ATP6V0A2, ATP6V0A4, ATP6V1E1, ATP6V1F, ATP7B, ATP8A2, ATP9B, ATR, ATXN1, AUH, AVP, AVPI1, B3GALNT2, B4GALNT1, B4GALT3, BAD, BAG3, BAHCC1, BAZ2A, BBC3, BCAM, BCAR3, BCAT1, BCL6, BCL9, BCL9L, BCO1, BCS1L, BHLHE40, BHMT2, BICD1, BICD2, BICDL1, BICRA, BIRC5, BIRC6, BLVRB, BMP1, BMP3, BMP6, BMP8A, BMPR1B, BOLL, BOP1, BRAF, BRCA2, BRD9, BRF2, BRPF1, BSCL2, BSND, BTBD16, BTBD3, BTBD8, BTBD9, BUB1, BUB1B, C1QBP, C1QTNF1, C1S, C3, C5, C7, CAB39L, CABIN1, CABLES1, CACHD1, CACNA1A, CACNA1B, CACNA1C, CACNB1, CACNG1, CACNG3, CALML4, CAMK1, CAMK1D, CAMK2B, CAMK4, CAMLG, CAMP, CANT1, CAPN1, CAPN5, CAPS, CAPZA1, CARS1, CASP9, CASZ1, CBX7, CCAR2, CCDC27, CCDC9, CCL17, CCN4, CCNC, CCND2, CD101, CD1A, CD1C, CD22, CD226, CD300E, CD300LF, CD320, CD38, CD5, CD53, CD72, CD79B, CD84, CDC14A, CDC25A, CDC40, CDC42BPB, CDCA5, CDH12, CDH13, CDH17, CDH23, CDK19, CDK3, CDK6, CDKL4, CDS2, CDT1, CDYL, CEACAM7, CEACAM8, CEBPZ, CELA2A, CELA2B, CENATAC, CENPO, CENPP, CENPU, CENPV, CEP162, CEP68, CEP70, CER1, CERKL, CERS4, CERS5, CERS6, CGN, CHAC2, CHAT, CHCHD4, CHD4, CHD9, CHEK1, CHKA, CHMP7, CHN1, CHN2, CHRM5, CHRNA1, CHRNA10, CHRNE, CHST11, CHTF8, CIAPIN1, CIB2, CIC, CIDEB, CIITA, CIP2A, CIRBP, CKS1B, CLC, CLCC1, CLGN, CLIC5, CLK3, CLN3, CLNK, CLOCK, CLPB, CLPS, CLPTM1, CLTC, CLTCL1, CNOT2, CNOT9, CNR1, CNTN1, CNTN4, CNTN5, CNTNAP2, COBL, COG1, COG8, COL14A1, COL23A1, COL27A1, COL4A1, COL4A2, COL4A3, COL5A1, COL5A3, COL6A1, COL9A1, COMMD4, COMMD7, COMMD8, COMT, COQ9, CORO2A, CORO2B, CORT, COX5B, COX6B2, CPD, CPLX3, CPLX4, CPNE5, CPNE6, CPNE9, CPOX, CPVL, CRABP2, CRADD, CREB1, CRX, CRYBA4, CRYBB1, CRYGA, CRYGB, CRYGC, CRYGD, CSF2RB, CSH1, CSH2, CSK, CSNK2A1, CST1, CST3, CST4, CST9, CSTB, CTBP1, CTBP2, CTNNA2, CTNNA3, CTNNAL1, CTNNBL1, CTNND2, CTNS, CTSH, CTSZ, CTTN, CTTNBP2NL, CUL1, CUL4A, CXCL1, CXCL10, CXCL11, CXCL3, CXCL6, CXCL9, CYC1, CYP19A1, CYP1A2, CYP21A2, CYP2B6, CYP2D6, CYP4A22, CYP4F11, CYP4F2, CYP4X1, CYP4Z1, CYTH3, CYTIP, DAB1, DAB2, DAB2IP, DAND5, DAPK2, DBF4, DBI, DCAF11, DCST1, DCST2, DCUN1D5, DCXR, DDI1, DDI2, DDIT3, DDN, DDX10, DDX20, DDX21, DDX24, DDX28, DDX46, DDX50, DEDD, DEDD2, DENND4A, DENND4C, DEPDC5, DERL1, DERL2, DES, DEXI, DFFA, DGAT1, DGKB, DGKD, DGKG, DHRS1, DHRS9, DHTKD1, DIPK1B, DISC1, DISP2, DKK2, DLC1, DLG2, DLGAP1, DLL1, DMGDH, DMPK, DMRT1, DMRTA2, DMTF1, DMWD, DNAH10, DNAH11, DNAH8, DNAI7, DNAJC16, DNAJC27, DNAJC4, DNM1L, DNM3, DNMT3B, DNPEP, DOCK1, DOCK2, DOCK4, DOCK5, DOK4, DOK5, DOK6, DPAGT1, DPP4, DPP6, DPPA2, DPPA4, DPT, DRC9, DRD1, DRD2, DSCAM, DTL, DUOX1, DUOX2, DUOXA1, DUOXA2, DUS1L, DUS2, DUSP1, DUSP18, DUSP23, DUT, DYNC2H1, DYSF, DZIP3, ECH1, ECHS1, EDARADD, EDC3, EDDM3B, EEA1, EEF1D, EEF2KMT, EFNA2, EFNA3, EFNA4, EFNA5, EFNB2, EFNB3, EGF, EGFL7, EHD2, EHD3, EI24, EIF1, EIF2B4, EIF5A2, ELAC2, ELAVL2, ELAVL4, ELK3, ELMO1, ELMOD2, ELN, ELP1, EMC4, EMC6, EMILIN2, EML1, ENO3, ENTPD3, ENTPD8, ENY2, EPAS1, EPB41L2, EPHA8, EPHB2, EPHX3, EPHX4, EPN1, EPS8L1, ERCC6, EREG, ERF, ESPL1, ESRRA, ESRRB, ESRRG, ESYT3, ETFDH, ETHE1, ETNK1, ETV3, ETV6, EVI5, EVPL, EXOC3, EXOSC1, EXOSC2, EXOSC4, EXT1, EXTL1, EYA2, EYA3, F12, F13A1, F2RL1, F3, FAABTP, FABP1, FABP7, FAHD2A, FAIM, FAM120B, FAM20B, FAM50B, FAM76A, FANCF, FANK1, FARS2, FASN, FASTKD5, FAU, FBN2, FBP1, FBP2, FBXL14, FBXO2, FBXO24, FBXO39, FBXO40, FBXO44, FBXO6, FBXW4, FCAR, FCHO2, FCRL6, FCSK, FECH, FEZ1, FFAR1, FFAR2, FFAR3, FFAR4, FGD4, FGD6, FGF1, FGF12, FGF6, FGFR2, FGFR4, FH, FHAD1, FIP1L1, FKBP2, FLAD1, FLII, FLNC, FLT4, FMN2, FMNL2, FMNL3, FMO5, FN1, FN3K, FN3KRP, FOXH1, FOXI1, FOXL2, FOXP1, FRAS1, FRS3, FRY, FSIP1, FUT9, FXR1, FYN, GABRB2, GABRG2, GADD45A, GALNS, GALNT17, GALNT8, GAS2, GAS7, GAST, GATA4, GATAD1, GCH1, GCK, GCN1, GCNT1, GDAP1, GDF7, GEM, GFI1, GFRA1, GFUS, GGA3, GGPS1, GH1, GH2, GIPC3, GJA8, GKN1, GLI1, GLI3, GLP1R, GLS, GLUD1, GLYAT, GNA12, GNA14, GNAI3, GNAL, GNAT2, GNG11, GNG12, GNG3, GNG7, GNGT1, GNMT, GOLGA1, GOLGA4, GOLGB1, GOSR1, GOT1L1, GP1BA, GPAA1, GPBAR1, GPC1, GPD1, GPLD1, GPR108, GPR137, GPR151, GPR158, GPR176, GPR183, GPR21, GPR39, GPR62, GPR83, GPRC6A, GPS1, GPSM2, GPT, GPX5, GPX6, GREM2, GRIA1, GRIA4, GRID1, GRIK3, GRIK4, GRIK5, GRIN2B, GRIP1, GRK3, GRM3, GRM7, GRP, GSDMD, GSK3A, GSTA2, GSTM2, GSTM4, GSTM5, GTF3C2, GUCY1B1, GYPC, GYS2, H2AX, HABP2, HACL2, HAMP, HAO2, HAP1, HAPLN4, HAS3, HASPIN, HAVCR1, HAVCR2, HBB, HBD, HBG1, HCLS1, HDAC9, HDGF, HDHD2, HELZ, HERC2, HERC5, HERC6, HES4, HEXD, HEXIM1, HEXIM2, HEY1, HGF, HHEX, HHIP, HIPK2, HIVEP3, HMBS, HMGB1, HMGB4, HMGXB4, HNF4G, HOXA10, HOXA13, HOXA3, HOXA4, HOXA5, HOXA6, HOXA7, HOXA9, HOXD11, HOXD12, HOXD13, HOXD4, HOXD8, HOXD9, HP1BP3, HPCAL1, HPS4, HR, HRC, HRH2, HRK, HRNR, HS1BP3, HSD11B1, HSD3B2, HSF1, HSF2BP, HSP90AA1, HSP90AB1, HSPB1, HSPG2, HTR1F, HYOU1, IARS1, IBTK, ICE2, IDH3A, IDH3B, IDUA, IER2, IER3IP1, IFI27, IFI27L1, IFI27L2, IFNE, IFNL1, IFNLR1, IFT27, IFT38, IGF2, IGF2R, IGFBP4, IGSF10, IGSF21, IGSF22, IL11, IL13, IL17D, IL17RD, IL1RAP, IL20RA, IL21R, IL22RA1, IL27, IL31, IL4, IL4R, IL5, IL6, IL6R, ILF2, IMMT, INA, INCENP, ING4, INHBC, INHBE, INO80, INS, INTS7, IP6K3, IPPK, IQCF1, IRAG2, IRF2BP2, IRF6, ISG20L2, ISL1, ITGA1, ITGA2, ITGA4, ITGA6, ITGA8, ITGAD, ITGAE, ITGAM, ITGAX, ITGB1, ITPR3, ITPRID2, JAKMIP1, JPH2, JPH3, JUN, JUP, KANSL1, KAT6B, KATNAL1, KBTBD11, KBTBD3, KCNA6, KCNC1, KCNC2, KCND2, KCND3, KCNH1, KCNH5, KCNIP1, KCNIP3, KCNIP4, KCNJ10, KCNJ16, KCNJ2, KCNJ3, KCNJ6, KCNK4, KCNK6, KCNK7, KCNK9, KCNMA1, KCNMB1, KCNN4, KCNQ1, KCNQ3, KCNV2, KDM8, KEL, KIAA0319, KIAA1143, KIAA1217, KIF12, KIF15, KIF1A, KIF1B, KIF26A, KIF3A, KIF6, KIFBP, KIFC2, KIR2DS4, KIR3DL2, KIRREL1, KIRREL3, KLF10, KLF2, KLHDC4, KLHL1, KLHL17, KLK10, KLK11, KLK12, KLK6, KLK7, KLK8, KLK9, KLRD1, KMO, KMT5A, KMT5C, KREMEN1, KRT18, KRT8, KSR2, KYNU, LAPTM4B, LAPTM5, LASP1, LCN1, LDLR, LDLRAD2, LDLRAP1, LEMD2, LENEP, LFNG, LGALS12, LGALS14, LGALS3BP, LGALS4, LGI3, LGR5, LHFPL5, LHX2, LILRA1, LILRA2, LIMK1, LIN7B, LIPC, LLGL1, LMAN1, LMAN1L, LMLN, LMO2, LMO7, LNX1, LOXL1, LPIN1, LPIN2, LPIN3, LRCH4, LRP12, LRP1B, LRP2, LRP8, LRRC14, LRRC18, LRRC24, LRRC3, LRRC40, LRRC7, LRRFIP2, LRRTM1, LSAMP, LSM11, LSM3, LSR, LSS, LTB4R, LTB4R2, LTBP1, LTBP3, LUC7L2, LYAR, LYL1, LYN, LYPD5, LZTS2, LZTS3, MAB21L2, MACF1, MAD2L2, MAEA, MAF1, MAG, MAGI2, MAGI3, MAML2, MAN1A2, MAP2, MAP3K13, MAP3K4, MAP3K5, MAP4K3, MAPK1, MAPK10, MAPK13, MAPK14, MAPK9, MAPRE1, MAPT, MARCHF4, MARCHF6, MARS2, MAS1L, MATK, MATN1, MAVS, MBD5, MC1R, MC2R, MC3R, MCPH1, MED12L, MEF2B, MEI1, MELK, MEOX1, MEOX2, MESP1, MESP2, MET, METAP2, METRNL, METTL16, METTL21A, MGAT5, MGLL, MGMT, MGRN1, MIDN, MIEF2, MIER2, MIF4GD, MINK1, MIS12, MKNK1, MKRN1, MLN, MMAA, MMP11, MMP13, MMP16, MMP26, MMP7, MMP9, MNT, MOCS2, MORF4L1, MORN3, MOSPD3, MOV10, MPC1, MPDZ, MPP7, MPV17, MRE11, MRGPRX2, MRM1, MRM3, MRPL11, MRPL24, MRPL35, MRPL36, MRPL37, MRPL38, MRPL43, MRPL49, MRPL52, MRPL54, MRPS7, MSH2, MSR1, MSX2, MTF2, MTG1, MTHFD1L, MTOR, MTUS1, MUC17, MXI1, MXRA7, MYB, MYEF2, MYH15, MYH4, MYH8, MYL7, MYLK, MYO18B, MYO1D, MYO5B, MYO7A, MYOM1, MYOM3, MYOZ2, MYOZ3, MYPN, MYRIP, NAA16, NACC1, NAGA, NAGPA, NANS, NAP1L1, NAP1L4, NAPA, NAPG, NAPRT, NARS1, NAT9, NAV2, NBEA, NBPF3, NCF2, NCF4, NCKAP1L, NCOA1, NCOA2, NCOA5, NCOA7, NCOR1, NCR1, NCSTN, NDC1, NDFIP2, NDRG1, NDRG2, NDRG3, NDUFA6, NDUFA7, NDUFS6, NDUFS8, NDUFV3, NEIL2, NEK11, NEK3, NEK5, NELFCD, NELL1, NELL2, NET1, NEU3, NEURL2, NFASC, NFATC1, NFIA, NFIB, NFIX, NFKBIZ, NHEJ1, NHERF1, NHLH1, NIP7, NIPAL3, NIPBL, NIPSNAP3A, NIPSNAP3B, NIT2, NKTR, NMB, NME8, NMU, NOBOX, NOC2L, NOL8, NOP53, NOP56, NOS2, NOSTRIN, NOTCH1, NOTCH3, NOX4, NOXA1, NPAS1, NPAS2, NPAS4, NPC1L1, NPR1, NR0B2, NR2C1, NR2F2, NR3C2, NR4A3, NR5A2, NRAP, NRAS, NRG3, NRIP1, NRL, NRXN3, NSMAF, NSMCE1, NSMF, NSUN2, NT5DC2, NT5DC3, NT5M, NTN1, NTN4, NTNG2, NTRK1, NTRK3, NUAK1, NUDC, NUDCD1, NUDT16L1, NUDT22, NUDT5, NUDT6, NUP107, NUP188, NUP205, NUP85, NUP88, NUP98, NUPR1, NXN, NXPE3, NXPH1, OAZ2, OBP2A, OBP2B, OCA2, OCIAD1, OCIAD2, ODAD4, ODC1, ODF4, OGG1, OGN, OLFM3, OMD, OMP, OPA1, OPLAH, OPTC, OR10H4, OR10Q1, OR12D2, OR13J1, OR1D2, OR1D4, OR1G1, OR1L4, OR1S1, OR1S2, OR2S2, OR2Z1, OR4D1, OR4D2, OR4D5, OR4S1, OR51B2, OR51B4, OR51B5, OR51B6, OR51F2, OR51S1, OR52I1, OR52I2, OR52L1, OR52M1, OR52R1, OR56A1, OR56A3, OR56A4, OR5F1, OR5J2, OR6K3, OR6K6, OR6N1, OR6N2, OR6Q1, OR6T1, OR7C2, OR8D1, OR8D2, OR8D4, OR9Q1, OR9Q2, ORC3, ORC4, ORM1, ORM2, OSBPL3, OSBPL9, OSGEP, OSTF1, OTOF, OXA1L, P2RX5, P2RX7, P2RY12, P4HA2, PADI2, PADI6, PAEP, PAF1, PAFAH2, PAG1, PAK1, PAK4, PAK6, PALM2AKAP2, PANK2, PAOX, PAPPA, PAPSS1, PARD6G, PARP1, PARP3, PAX3, PBX1, PBXIP1, PCBP3, PCBP4, PCDHA1, PCDHA10, PCDHA11, PCDHA12, PCDHA13, PCDHA2, PCDHA3, PCDHA4, PCDHA5, PCDHA6, PCDHA7, PCDHA8, PCDHA9, PCDHB16, PCDHB2, PCDHB3, PCDHB4, PCDHB5, PCDHB6, PCDHB7, PCDHB8, PCDHB9, PCGF6, PCK2, PCLO, PCNA, PCNX1, PCOLCE, PCSK5, PCSK7, PCSK9, PDCD11, PDCL2, PDE1B, PDE3A, PDE6C, PDF, PDGFD, PDGFRA, PDLIM5, PDZD7, PEAR1, PEBP1, PECR, PELO, PEX1, PEX14, PEX5, PEX6, PF4V1, PFDN5, PFN1, PFN3, PFN4, PGAM1, PGBD3, PGBD4, PGD, PGGT1B, PGM2, PGM3, PGR, PHACTR1, PHACTR2, PHB2, PHETA2, PHF10, PHF11, PHF14, PHF2, PHF20L1, PHLDA1, PHLDA2, PHLDB3, PHTF2, PIAS1, PIGC, PIGL, PIGM, PIGV, PIGW, PIGY, PIK3AP1, PIK3CG, PIP4P1, PIP5K1C, PKD1L2, PKHD1L1, PKIG, PKNOX2, PKP2, PLAAT3, PLAAT4, PLAAT5, PLAGL1, PLAUR, PLB1, PLCB1, PLCB2, PLCB3, PLCB4, PLCD4, PLCL1, PLD2, PLEKHB2, PLEKHG2, PLEKHG6, PLEKHN1, PLG, PLIN3, PLPP3, PLS1, PLTP, PLXDC1, PML, PMVK, PNKD, PNPLA7, PODXL2, POGLUT3, POLA2, POLD2, POLG, POLL, POLR1A, POLR1C, POLR2B, POLR2C, POLR2J, POP1, POU6F1, PPA1, PPFIA1, PPFIA2, PPFIA3, PPHLN1, PPID, PPIH, PPIL1, PPM1G, PPM1J, PPOX, PPP1R12A, PPP1R12C, PPP1R14B, PPP1R14D, PPP1R16A, PPP1R16B, PPP1R1A, PPP1R8, PPP2R2C, PPP4R4, PPP6R1, PPTC7, PRCC, PRDM12, PRDM13, PRDM14, PRDM5, PRELP, PRH2, PRICKLE1, PRKAB2, PRKAG1, PRKCB, PRKD3, PRKG2, PRKN, PRL, PRLR, PRND, PRNP, PROM2, PRORP, PRPF40B, PRPSAP1, PRR5, PRRX1, PSMA6, PSMB6, PSMB7, PSMC3, PSME1, PSME2, PSPC1, PTAR1, PTCD2, PTGES2, PTGFRN, PTHLH, PTK2, PTPN1, PTPN12, PTPN5, PTPRB, PTPRF, PTPRG, PTPRH, PTPRK, PTPRM, PTPRN, PTPRN2, PTPRT, PTX3, PVALB, PXYLP1, PYCARD, PYCR3, PYGO2, QKI, QPCT, QPCTL, QRICH2, QTGAL, RAB11A, RAB11FIP1, RAB11FIP4, RAB35, RAB37, RAB3C, RAB40B, RABAC1, RABEP1, RABGAP1L, RABGGTA, RAC2, RAC3, RAD9B, RALGPS2, RAN, RAP1GAP, RAPGEF2, RASGEF1C, RASL12, RAX, RB1CC1, RBFOX1, RBL2, RBMS2, RBP4, RCC2, RDH8, RECK, RECQL4, REEP1, REEP4, RET, RFC3, RFC5, RFK, RFNG, RGL1, RGMA, RGS13, RGS16, RGS4, RGS7, RGS9, RHAG, RHBDD2, RHBDL3, RHEBL1, RHOB, RHOC, RHOH, RHOV, RIDA, RIF1, RIMS1, RIN3, RIPK2, RIPK3, RIT2, RNASE1, RNASE10, RNASE13, RNASE6, RNASE7, RNASE8, RNASEL, RNF103, RNF157, RNF167, RNF25, RNF31, RNF8, ROBO2, ROPN1L, ROR1, ROR2, RORA, RPAIN, RPH3A, RPL14, RPL22L1, RPL23, RPL24, RPL26L1, RPL28, RPL29, RPL35, RPL35A, RPS12, RPS16, RPS25, RPS28, RPS6, RPS6KA5, RPS6KC1, RRAGA, RSBN1L, RSPH6A, RSPO4, RTN3, RTN4, RTN4R, RTP2, RUFY1, RUSC1, RYBP, RYR2, RYR3, S100A1, S100A13, S100A14, S100A16, S100Z, SAE1, SAG, SALL1, SAMD11, SAMD4A, SAMD4B, SAP30L, SAR1A, SARDH, SASH1, SCAMP2, SCGB1D1, SCGB3A1, SCHIP1, SCN2B, SCN3A, SCN4A, SCN4B, SCNN1A, SCOC, SCYL1, SDAD1, SDCCAG8, SDK1, SEC14L1, SEC24A, SEC61A2, SECISBP2, SELENOP, SELENOW, SEMA3E, SEMA4G, SEMA5B, SEPTIN7, SERINC3, SERPINB10, SERPINB12, SERPINB13, SERPINB8, SERPINI1, SETDB2, SF3B5, SFN, SFTPC, SFXN3, SGCG, SGCZ, SGF29, SH2B2, SH2D2A, SH2D3A, SH3BGR, SH3GL2, SH3GL3, SH3GLB2, SHANK2, SHARPIN, SHC1, SHC2, SHC3, SHC4, SHE, SHF, SHISAL1, SHLD2, SHMT1, SHQ1, SHTN1, SIDT2, SIKE1, SIPA1L1, SIPA1L3, SIX5, SLA, SLA2, SLAMF1, SLAMF6, SLAMF8, SLC10A1, SLC12A1, SLC12A5, SLC12A6, SLC13A4, SLC13A5, SLC16A1, SLC18A3, SLC1A3, SLC1A4, SLC1A6, SLC23A3, SLC24A5, SLC25A1, SLC25A11, SLC25A19, SLC25A2, SLC25A35, SLC26A8, SLC29A1, SLC2A11, SLC31A2, SLC33A2, SLC34A1, SLC35E3, SLC37A4, SLC38A12, SLC39A13, SLC43A1, SLC4A1AP, SLC51B, SLC5A11, SLC61A1, SLC67A1, SLC6A2, SLC6A5, SLC7A1, SLC7A7, SLC8A1, SLC9A2, SLCO1A2, SLCO1B1, SLCO3A1, SLIT3, SLX4, SMAD3, SMARCB1, SMARCD1, SMCR8, SMG7, SMNDC1, SMOX, SMPDL3A, SMYD1, SMYD3, SNCA, SNRNP70, SNRPB, SNTB2, SNTG1, SNX17, SNX19, SOHLH2, SORBS1, SORBS2, SORBS3, SORCS1, SORCS3, SORL1, SOX5, SP4, SP5, SP7, SPATA12, SPCS2, SPDYC, SPEG, SPIN1, SPINK1, SPINK14, SPINT1, SPMAP2, SPOCK1, SPPL2A, SPPL3, SPRN, SPRY4, SPTBN1, SPTBN4, SPTLC1, SPTLC2, SRCIN1, SRD5A1, SREBF1, SRP54, SRPK1, SRSF5, SS18L2, SSBP3, SSC4D, SSTR2, SSTR3, SSX2IP, ST3GAL4, ST6GAL1, ST7, ST7L, STAB1, STAB2, STAM, STAM2, STARD10, STH, STIM2, STIP1, STK11, STK33, STK36, STMN1, STOML1, STRA6, STRBP, STRN, STT3A, STT3B, STX10, STX12, STX18, STX7, STX8, SUDS3, SUGP1, SULT1A1, SULT1A2, SULT2A1, SUMO2, SUPT5H, SUPT7L, SUSD1, SYK, SYMPK, SYNGR2, SYNJ2, SYNJ2BP, SYNM, SYT13, SYT2, SYT5, SYTL3, SYVN1, TAAR8, TAAR9, TACC2, TADA3, TAF3, TAF5, TAF7, TAFA3, TAGLN, TANC1, TAOK3, TARS1, TAS2R13, TAS2R14, TAX1BP3, TBC1D1, TBC1D20, TBC1D22B, TBC1D2B, TBC1D31, TBC1D3G, TBC1D4, TBC1D7, TBCD, TBCE, TBKBP1, TBX21, TBX3, TBXA2R, TCERG1, TCF25, TCF4, TCF7L2, TCIRG1, TCL1A, TCL1B, TDP2, TDRD10, TEKT1, TENT5C, TERF2, TESK1, TFCP2, TFDP2, TFIP11, TFPI2, TG, TGM1, TH, THAP2, THBS1, THYN1, TIGD5, TIMM10, TIMM50, TIPARP, TJAP1, TJP3, TK1, TLE2, TLE5, TLE6, TM4SF1, TM4SF18, TM4SF5, TM6SF2, TM7SF2, TM9SF3, TMBIM1, TMC2, TMC8, TMED6, TMEM128, TMEM165, TMEM225, TMEM25, TMEM255B, TMEM42, TMEM43, TMEM60, TMEM61, TMEM67, TMEM71, TMEM86B, TMPRSS4, TNFAIP6, TNFRSF10A, TNFRSF1A, TNFSF14, TNIP3, TNNI3, TNNI3K, TNNT1, TNPO1, TNS1, TNS4, TOMM40, TOMM70, TONSL, TOP1, TOP2A, TOP3A, TOR1AIP1, TOR1AIP2, TOR3A, TP53, TP53INP1, TP53INP2, TP73, TPM3, TPRX1, TPST2, TRA2A, TRAF1, TRAF3, TRAF3IP3, TRAFD1, TRAPPC2L, TRAPPC4, TREML4, TRERF1, TRHDE, TRIM14, TRIM24, TRIM45, TRIM54, TRIM63, TRIM65, TRIP10, TRIP13, TRIT1, TRMT1, TRPM2, TRPM4, TRPT1, TRPV1, TRPV2, TRPV3, TSPOAP1, TSR1, TTC12, TTC17, TTC23, TTC27, TTC9C, TTF2, TTI1, TTLL4, TUBAL3, TUBB1, TUBB3, TUFT1, TXNDC5, TXNRD2, U2AF1, U2AF2, UBALD2, UBB, UBE2D3, UBE2J1, UBE2S, UBIAD1, UBTD1, UCHL1, UCN, UCN3, UCP1, UFC1, UGCG, ULK3, UNC13B, UNC93B1, USF2, USP15, USP18, USP21, USP22, USP24, USP42, USP44, USP48, USP49, USP8, UST, UTP14C, UTP4, UTP6, UVSSA, VAV1, VAV2, VCF1, VCL, VDAC1, VDR, VEGFB, VEPH1, VGLL4, VIM, VMO1, VPREB3, VPS11, VPS18, VPS28, VPS29, VPS37C, VPS4A, VSX1, VTCN1, VTI1A, VWF, WASF1, WBP2NL, WDFY3, WDR20, WDR27, WDR4, WDR7, WDR73, WFDC1, WFS1, WNT1, WNT10B, WNT2B, WNT7B, WRAP53, WSB2, XPA, XPC, XPO4, XPO5, XRCC1, XRCC4, XRCC5, XRRA1, XYLT1, YARS2, YIF1B, YIPF3, YKT6, YPEL1, YWHAB, YWHAG, YWHAH, ZBTB11, ZBTB16, ZBTB41, ZBTB49, ZBTB7B, ZC3HAV1, ZC3HAV1L, ZDHHC11, ZDHHC16, ZFAND2B, ZFP36, ZFPL1, ZFTRAF1, ZFYVE16, ZFYVE19, ZHX2, ZHX3, ZIC1, ZIC4, ZKSCAN1, ZMYM6, ZNF106, ZNF142, ZNF143, ZNF197, ZNF207, ZNF219, ZNF239, ZNF287, ZNF335, ZNF337, ZNF33B, ZNF343, ZNF346, ZNF35, ZNF354A, ZNF417, ZNF500, ZNF501, ZNF502, ZNF513, ZNF526, ZNF546, ZNF575, ZNF589, ZNF605, ZNF609, ZNF618, ZNF619, ZNF620, ZNF623, ZNF644, ZNF70, ZNF701, ZNF750, ZNF83, ZNHIT2, ZNHIT3, ZNRF3, ZP4, ZSCAN2, ZSWIM1, ZSWIM3
Column: 12263_2014_408_MOESM5_ESM.xlsx-Met_PC1_QTL-Unnamed_1
Caption: Met_PC1 genes mapping to quantitative trait loci (Figure 8 ) (XLSX 1090 kb)

Genes (47): ANGPTL3, AZU1, BMP7, C1S, C3, CD86, CDH12, CFH, CMA1, COTL1, CSF1, CSNK2A1, CST2, DBNL, EIF5, ENG, ESR1, FABP5, GNLY, HDAC8, HDGFL2, HSD17B1, ID1, IDS, IL12RB1, IL1RAPL2, IL22RA2, KLK11, LRPAP1, LTA4H, LY9, MAPK1, MMP10, NAMPT, NBL1, PAK5, PGAM1, PGD, PGK1, PIGR, PTN, RPSA, SELE, SHH, SLITRK5, TBP, TNFSF15
Column: 12263_2014_408_MOESM1_ESM.xls-Annotation-Unnamed_1
Caption: Proteins significantly correlated with met_PC1 (corrected p value < 0.1). (Figure 2) (XLS 85 kb)

Genes (41): ANGPTL3, AZU1, BMP7, C1S, C3, CCNB1, CD86, CDH12, CFH, CKB, CKM, COTL1, CSF1, CST2, DBNL, EIF5, ENG, EPHA5, ESR1, FABP5, GNLY, HSD17B1, IDS, IL12RB1, IL22RA2, KLK11, LTA4H, LY9, MMP10, NBL1, PAK5, PGAM1, PGD, PIGR, PTN, RPSA, SELE, SHH, SLITRK5, TBP, TNFSF15
Column: 12263_2014_408_MOESM1_ESM.xls-Prot_QTL-Unnamed_1
Caption: Proteins significantly correlated with met_PC1 (corrected p value < 0.1). (Figure 2) (XLS 85 kb)

Paper: PMC4169061 (part 1 of 2)
